Paper: PMC10866029
Source: Rummagene, which extracts columns of genes from supplementary tables. Genes are given as human symbols even where the study used another organism, and not in the table's order.

Column: acmi-6-667.v4.nxml-Table_1-Strain_no
Genes (8): KRT10, KRT5, KRT4, KRT7, KRT14, KRT8, KRT3, KRT15
